Source: Rummagene, which extracts columns of genes from supplementary tables. Genes are given as human symbols even where the study used another organism, and not in the table's order.

Genes (307): A1BG, ACLY, ACTBL2, ACTN1, ACTN4, ACTR1A, ACTR2, ACTR3, ADAM10, AIFM1, AK1, AKR7A2, ALAD, ALDOA, ANGPTL8, ANK1, ANK2, ANTXR1, AP2M1, APOA4, APOF, ARF4, ARHGAP35, ARPC1B, ARPC4, ARPC5, ASPN, ATP2A3, ATP2C1, ATP5F1A, ATP5F1B, ATP6V1A, B2M, BCHE, BIN2, BLVRA, BPIFA1, C1orf56, C3orf85, CALD1, CALR, CAP1, CAPZA1, CAPZB, CAVIN2, CCL5, CCT3, CCT4, CCT5, CCT8, CD151, CD47, CD55, CD5L, CD9, CDC42, CDH1, CEMIP, CFL1, CISD2, CLIC1, CLINT1, CLTA, CLTC, CLU, CMIP, CNDP1, CNN2, CNST, CORO1C, COTL1, CRKL, CSRP1, CST3, CTSB, CTSD, CUTA, CXCL10, CXCL12, CXCL14, CYB5R3, DARS2, DCD, DDOST, DDX46, DHRS7, DOK2, DSTN, DYNLL1, EHD1, EHD3, EIF3K, EIF4H, EIF5A, ENDOD1, ENO1, ENO2, ERP44, ESAM, ESD, F11, F11R, FASTKD5, FERMT3, FGA, FGB, FGG, FHL1, FIS1, FLNA, FYB1, FYN, G6PD, GANAB, GAPDH, GCSAML, GDI2, GLO1, GLTPD2, GNA13, GNAI2, GNB2, GNG5, GOLGA3, GOT2, GP1BA, GP1BB, GP9, GPX1, GSN, H1-5, HK1, HLA-A, HLA-B, HLA-C, HMGB2, HNRNPD, HRG, HSD17B12, HSD17B4, HSP90AA1, HSP90B1, HSPA4, HSPA5, HSPA8, HSPB1, HSPD1, ICAM2, ILF3, ILK, INF2, INHBC, ITGA2, ITGA2B, ITGA6, ITGB1, ITGB3, ITIH3, ITIH4, KPNB1, KRTDAP, LASP1, LDHA, LDHB, LECT2, LGALSL, LIMS1, LIPG, LPL, LTBP1, LY6G6F, LYPLA1, MANF, MAPRE1, MAPRE2, MDH2, MGAT1, MGLL, MGP, MLEC, MNDA, MPP1, MSN, MTPN, MYCT1, MYH9, MYL6, MYL9, NARS2, NID1, NRGN, P4HB, PAFAH1B2, PAICS, PARK7, PARVB, PCBP1, PCBP2, PDCD10, PDE3A, PDE5A, PDIA3, PDLIM1, PDLIM7, PECAM1, PFN1, PGD, PGK1, PHB1, PKM, PLEK, PNP, PON1, POSTN, PPBP, PPIA, PPIB, PPM1B, PRDX1, PRDX2, PRDX6, PRKCB, PRXL2B, PSME1, PSME2, PTP4A2, PXK, PYGB, RAB11B, RAB14, RAB1A, RAB1B, RAB27B, RAB35, RAB5C, RAB6B, RAB7A, RAB8A, RAC1, RAC2, RAP1A, RENBP, RHOA, RINT1, RNH1, ROCK2, RPL22, RPS13, RPS15A, RPS19, RPS25, RPS7, RSU1, S100A4, S100A6, S100A9, SAR1A, SELP, SEPTIN5, SERPINA10, SERPINA5, SERPINB1, SERPINF2, SLC25A6, SLC2A1, SOD1, SPARC, SPTA1, SRC, SRGN, SRI, SVIP, SYTL4, TAGLN2, TARS3, TCP1, TGFB1, THBS1, THBS4, THTPA, TKT, TLN1, TMEM109, TPI1, TPM1, TPM3, TPM4, TPP1, TUBA4A, TUBA8, TUBB, TUBB1, TUBB4B, TXN, TYMP, VASP, VCL, VCP, VTA1, WAS, WDR1, WIPF1, YWHAE, YWHAG, YWHAZ, ZFYVE19, ZYX
Column: 12943_2026_2713_MOESM3_ESM.xlsx-3b-Gene_name

Genes (206): ACLY, ACTN1, ACTN4, ACTR1A, ACTR2, ACTR3, ADAM10, ALAD, ALDOA, ARF4, ARPC1B, ARPC4, ARPC5, ATP2A3, ATP5F1A, ATP5F1B, ATP6V1A, B2M, BIN2, BLVRA, CALD1, CALR, CAP1, CAPZA1, CAPZB, CAVIN2, CCT3, CCT4, CCT5, CCT8, CD151, CD47, CD55, CD9, CDC42, CFL1, CLIC1, CLINT1, CLTA, CLTC, CNN2, CORO1C, COTL1, CRKL, CSRP1, CTSD, CYB5R3, DDOST, DHRS7, DOK2, DSTN, DYNLL1, EHD1, EHD3, EIF4H, EIF5A, ENDOD1, ENO1, ERP44, ESAM, F11R, FERMT3, FHL1, FIS1, FLNA, FYB1, FYN, G6PD, GANAB, GAPDH, GCSAML, GDI2, GNA13, GNAI2, GNB2, GNG5, GP1BA, GP1BB, GP9, GPX1, GSN, HK1, HLA-A, HLA-B, HSD17B12, HSD17B4, HSP90AA1, HSP90B1, HSPA4, HSPA5, HSPA8, HSPB1, HSPD1, ICAM2, ILK, INF2, ITGA2, ITGA2B, ITGA6, ITGB1, ITGB3, KPNB1, LASP1, LDHA, LDHB, LGALSL, LIMS1, LTBP1, LY6G6F, MANF, MAPRE1, MAPRE2, MDH2, MGLL, MLEC, MPP1, MSN, MTPN, MYCT1, MYH9, MYL6, MYL9, NID1, NRGN, P4HB, PAFAH1B2, PAICS, PARK7, PARVB, PCBP1, PDCD10, PDE3A, PDE5A, PDIA3, PDLIM1, PDLIM7, PECAM1, PFN1, PGD, PGK1, PHB1, PKM, PLEK, PNP, PPBP, PPIA, PPIB, PRDX1, PRDX6, PRKCB, PSME1, PSME2, PTP4A2, PYGB, RAB11B, RAB14, RAB1A, RAB27B, RAB35, RAB5C, RAB6B, RAB7A, RAC1, RAC2, RHOA, RNH1, ROCK2, RSU1, S100A4, SAR1A, SELP, SEPTIN5, SERPINB1, SLC25A6, SPARC, SRC, SRGN, SYTL4, TAGLN2, TCP1, TGFB1, THBS1, TKT, TLN1, TMEM109, TPM1, TPM3, TPM4, TPP1, TUBA4A, TUBA8, TUBB, TUBB1, TUBB4B, TXN, TYMP, VASP, VCL, VCP, WAS, WDR1, WIPF1, YWHAE, YWHAG, YWHAZ, ZYX
Column: 12943_2026_2713_MOESM3_ESM.xlsx-3c_all_node-Gene_name

Genes (27): ACTN1, ACTR2, ARPC1B, CAVIN2, CCT3, CORO1C, FLNA, GNA13, GP1BB, GPX1, HK1, ITGA2B, ITGB3, LDHA, MGLL, MYH9, PDCD10, PDLIM1, PECAM1, PLEK, RAB7A, SELP, TLN1, TPM3, VCL, YWHAE, YWHAG
Column: 12943_2026_2713_MOESM3_ESM.xlsx-3e-Gene_name

Genes (253): A1BG, ACLY, ACTBL2, ACTN1, ACTN4, ACTR1A, ACTR2, ACTR3, ADAM10, AK1, AKR7A2, ALAD, ALDOA, ANTXR1, AP2M1, ARF4, ARHGAP35, ARPC1B, ARPC4, ARPC5, ATP2A3, ATP2C1, ATP5F1A, ATP5F1B, ATP6V1A, B2M, BIN2, BLVRA, C1orf56, CALD1, CALR, CAP1, CAPZA1, CAPZB, CAVIN2, CCL5, CCT3, CCT4, CCT5, CCT8, CD151, CD47, CD55, CD9, CDC42, CDH1, CEMIP, CFL1, CISD2, CLIC1, CLINT1, CLTA, CLTC, CLU, CMIP, CNN2, CNST, CORO1C, COTL1, CRKL, CSRP1, CST3, CTSB, CTSD, CUTA, CXCL10, CXCL14, CYB5R3, DCD, DDOST, DHRS7, DOK2, DSTN, DYNLL1, EHD1, EHD3, EIF3K, EIF4H, EIF5A, ENDOD1, ENO1, ENO2, ERP44, ESAM, ESD, F11R, FERMT3, FGG, FHL1, FIS1, FLNA, FYB1, FYN, G6PD, GANAB, GAPDH, GCSAML, GDI2, GLO1, GNA13, GNAI2, GNB2, GNG5, GP1BA, GP1BB, GP9, GPX1, GSN, H1-5, HK1, HLA-A, HLA-B, HLA-C, HSD17B12, HSD17B4, HSP90AA1, HSP90B1, HSPA4, HSPA5, HSPA8, HSPB1, HSPD1, ICAM2, ILK, INF2, ITGA2, ITGA2B, ITGA6, ITGB1, ITGB3, KPNB1, LASP1, LDHA, LDHB, LECT2, LGALSL, LIMS1, LTBP1, LY6G6F, LYPLA1, MANF, MAPRE1, MAPRE2, MDH2, MGLL, MLEC, MPP1, MSN, MTPN, MYCT1, MYH9, MYL6, MYL9, NID1, NRGN, P4HB, PAFAH1B2, PAICS, PARK7, PARVB, PCBP1, PCBP2, PDCD10, PDE3A, PDE5A, PDIA3, PDLIM1, PDLIM7, PECAM1, PFN1, PGD, PGK1, PHB1, PKM, PLEK, PNP, PPBP, PPIA, PPIB, PPM1B, PRDX1, PRDX6, PRKCB, PSME1, PSME2, PTP4A2, PXK, PYGB, RAB11B, RAB14, RAB1A, RAB1B, RAB27B, RAB35, RAB5C, RAB6B, RAB7A, RAB8A, RAC1, RAC2, RAP1A, RENBP, RHOA, RNH1, ROCK2, RPL22, RPS25, RPS7, RSU1, S100A4, S100A6, SAR1A, SELP, SEPTIN5, SERPINB1, SLC25A6, SOD1, SPARC, SRC, SRGN, SRI, SYTL4, TAGLN2, TCP1, TGFB1, THBS1, THTPA, TKT, TLN1, TMEM109, TPI1, TPM1, TPM3, TPM4, TPP1, TUBA4A, TUBA8, TUBB, TUBB1, TUBB4B, TXN, TYMP, VASP, VCL, VCP, VTA1, WAS, WDR1, WIPF1, YWHAE, YWHAG, YWHAZ, ZYX
Column: 12943_2026_2713_MOESM3_ESM.xlsx-3f-Protein

Genes (33): ACTN1, ACTN4, ARPC4, ATP6V1A, CRKL, ENDOD1, FLNA, FYB1, GCSAML, GNA13, GSN, HK1, HSP90AA1, INF2, ITGA2B, ITGB3, KPNB1, LGALSL, MDH2, MYCT1, MYH9, MYL9, NID1, PDE5A, PFN1, PRKCB, PYGB, RAP1A, RHOA, ROCK2, TMEM109, TYMP, VCL
Column: 12943_2026_2713_MOESM5_ESM.xlsx-5e_pathway_edge-Metabolite_Protein

Paper: PMC13520416
